Paper: PMC11389068
Source: Rummagene, which extracts columns of genes from supplementary tables. Genes are given as human symbols even where the study used another organism, and not in the table's order.

Column: 12967_2024_5618_MOESM2_ESM.docx-0-Gene_Name
Genes (7): ALDH1A1 GAPDH NONO PFN2 POU5F1 SIX2 SOX2

Column: 12967_2024_5618_MOESM2_ESM.docx-1-Antigens
Genes (5): ALDH1A1 GAPDH NONO PFN2 SOX2
